Paper: PMC9911911
Source: Rummagene, which extracts columns of genes from supplementary tables. Genes are given as human symbols even where the study used another organism, and not in the table's order.

Column: fonc-13-1080237.nxml--Name
Caption: TXN, GSR, FOXO3, INS, MAPK8, SIRT1, HSPA4, NFE2L2, and BCL2 ( Figure 4 ; **Table 2**)  Top 20 genes, as determined by the MCC methodSOD1TXNGSRFOXO3INSMAPK8SIRT1HSPA4NFE2L2BCL2
Genes (10): CAT HMOX1 IL6 CYCS JUN AKT1 TP53 CASP3 MAPK14 MAPK1

Column: fonc-13-1080237.nxml--Name_1
Caption: TXN, GSR, FOXO3, INS, MAPK8, SIRT1, HSPA4, NFE2L2, and BCL2 ( Figure 4 ; **Table 2**)  Top 20 genes, as determined by the MCC methodSOD1TXNGSRFOXO3INSMAPK8SIRT1HSPA4NFE2L2BCL2
Genes (10): GSR SIRT1 FOXO3 HSPA4 BCL2 NFE2L2 INS SOD1 TXN MAPK8
